Paper: PMC9110227
Gene lists read by software from the paper's tables and supplementary files (Rummagene). Names were converted to human gene symbols, whatever the organism studied; row order is not kept.

Column: OMCL2022-7255497.nxml--Enaymes_name
Caption: XOR is primarily found in the cytoplasm and sometimes in organelle membranes like peroxisomes (**Table 2**)  Subcellular location of oxidoreductases in intestineNADPH oxidaseNOX1NOX2NOX3NOX4DUOX1DUOX2Xanthine dehydrogenaseNitric oxide synthaseNOS1NOS2NOS3MyeloperoxidaseCatalaseSuperoxide dismutaseSOD1SOD2SOD3Glutathione peroxidaseGPX1GPX2GPX3GPX4GPX5~7GPX8PeroxiredoxinPRDX1PRDX2PRDX3PRDX4PRDX5PRDX6Heme oxygensaeHO-1HO-2
Genes (25): PRDX4 GPX1 SOD3 NOS2 PRDX3 NOS3 PRDX5 CYBB NOX1 SOD1 PRDX2 PRDX6 DUOX1 NOX3 NOS1 PRDX1 HMOX2 GPX8 NOX4 HMOX1 GPX2 GPX3 GPX4 DUOX2 SOD2
